Source: Rummagene, which extracts columns of genes from supplementary tables. Genes are given as human symbols even where the study used another organism, and not in the table's order.

Genes (374): ABHD3 ACADS ACOT7 ACP3 ADAMTS1 ADPRHL1 ADRA2A AIDA AJM1 AKAP12 ALDH1A2 ALDH5A1 ALOXE3 AOC3 APLN APLP1 APOD ARFGEF3 ARHGAP28 ARHGAP29 ARHGEF17 ARID1B ARL4A ASS1 ATAD3A ATP1A1 ATP1B1 ATP5MC3 AURKB AZGP1 B4GALT5 BAMBI BCAS1 BLTP3B BMPR1B BMPR2 BRINP3 BTBD9 C10orf143 C6orf120 CADM1 CASP8AP2 CCDC102A CCDC186 CCDC74B CD84 CDC42EP1 CDC42SE2 CDC45 CELSR1 CENPM CENPN CERK CFL2 CHCHD10 CIART CITED2 CLCN3 CLDN23 CLDN3 CLMB CLU CMTM8 CNNM1 COL5A1 COL6A1 COMMD6 CPPED1 CPT1A CTNNA2 CTSC CTSF CTSO CYRIA DCPH1 DDB2 DDO DDX53 DGKB DHRS2 DHRS3 DIP2A DMBX1 DNAJC1 DNAJC28 DNASE2B DNMT3B DPP4 DPYSL3 DSC2 DTNA DYNLT1 EDEM3 EFNB2 EFS ELOVL5 ENDOD1 EPHA3 EPHA7 EPS15 ESD ETNK2 ETV1 EZR FAHD2A FAM110B FAM117B FAM135A FAXC FBXO6 FERMT1 FGFRL1 FMR1 FOXN4 FRK FRY FSTL1 FZD2 GASK1B GET1 GINM1 GINS3 GNA14 GP1BA GPR161 GPR19 GRIN3A GSAP GSC GSTA1 GSTA2 GSTA4 GSTM3 GSTO1 GTF2H5 GULP1 H1-0 H1-2 H2AC11 H2AC8 H2BC11 H2BC12 H2BC17 HADH HEMK2 HES1 HES6 HFE HINT3 HLA-DRA HLF HPN HSPA13 IBTK IER3 IFI35 IGFBP2 INHBB ISYNA1 KBTBD6 KBTBD7 KCND2 KCND3 KCNH2 KCNK1 KCNS3 KIAA0040 KLK3 KRTCAP3 LACTB2 LDLRAD4 LDOC1 LGALS3BP LMBRD1 LRP4 LTN1 LYPLAL1 LYRM2 MAGEA10 MAGEA4 MAGEF1 MAGI2 MAP3K7 MBNL2 MCCC2 MCM2 ME1 MESP2 MEST MIB1 MIPEP MLKL MMD MMUT MRPS31 MSMB MSX2 MT1G MYBPC1 NAALAD2 NAT1 NCAM2 NCOA2 NDN NECTIN3 NEFL NEK3 NEURL1B NFATC4 NLGN4X NMB NPPC NRARP NREP NRGN NRM NRXN3 NTNG1 NUDT8 NUP93 OAF ORC3 OSBPL3 PAGE1 PALMD PAM PANX2 PAPSS1 PARP10 PAX1 PCDH11Y PCDHB8 PCYOX1 PDE10A PDE4B PDZK1IP1 PEX11B PFKP PGBD1 PHF19 PHIP PHLDA1 PKIB PLA1A PLEKHD1 PLPP2 PLXDC2 PNLIP PNMA1 PNRC1 PPM1G PPM1H PPP1R14C PRAG1 PRAME PRXL2A PSPC1 PTGES2 PTK6 PTN PURA QKI QNG1 RAB20 RAB3GAP2 RAB5B RANBP3L RASA3 RASL11B RASSF2 RBPMS2 RCN3 RDM1 REEP4 RIMS1 RLN2 RNGTT RNLS RPIA RPS6KA6 RPS9 RRAGD SALL2 SAP30 SASH1 SAT1 SCNN1G SELENOI SELENOP SERAC1 SERINC1 SERPINE2 SH2D3A SH3BGRL SH3RF1 SLAIN1 SLC16A13 SLC16A2 SLC18B1 SLC22A3 SLC36A1 SLC39A14 SLC4A4 SLC7A2 SLITRK6 SLPI SMYD2 SNN SOCS2 SOX8 SP100 SPART SPATA18 SPOCK1 SPON2 SPTBN4 SSTR5 ST6GALNAC4 STING1 STK17B STON2 SYTL2 TAOK1 TBX15 TCEA3 TENT5C TLCD3B TLNRD1 TM4SF1 TMEM100 TMEM164 TMEM181 TMEM212 TMEM50B TMEM63B TMSB15A TMSB15B TMSB4X TNFRSF11A TNFRSF14 TNFRSF19 TOMM40L TOP2A TOR1AIP1 TPT1 TRIM47 TRPM8 TSPAN12 TSPAN4 TTC3 TTLL6 TTR TUBB4A TUBGCP3 TUSC3 UBE2J1 UBR2 UCHL1 UGT8 UPK3A USP18 USP2 UTRN VANGL2 WDR72 WNT10B YAP1 ZBTB41 ZC4H2 ZIK1 ZNF107 ZNF135 ZNF648 ZNF703
Column: oncotarget-08-56051-s002.xlsx-commonUPnDNgene_FPKM_logFC_FDR-Gene
Caption: analysis. There were 187 and 232 common significant up and downregulated genes respectively (see **Supplementary Table 4**)

Paper: PMC5593544
